Gene lists read by software from the paper's tables and supplementary files (Rummagene). Names were converted to human gene symbols, whatever the organism studied; row order is not kept.

Genes (584): ABCB9, ABCC5, ACAP1, ACSF3, ACSL4, ACTL6B, ACTL7B, ACTN1, ACTR3C, ACTRT2, ACY3, ADAMTS12, ADAMTS16, ADAMTS2, ADAP1, ADCY7, ADGRD2, ADHFE1, ADRA2C, AFAP1L1, AFF3, AGAP3, AGO2, AGPAT2, AKNA, ALDH3B1, ANAPC5, ANGPT1, ANKRD33B, ANKS1A, ANKS1B, APBA2, ARHGAP18, ARHGAP39, ARHGAP9, ARHGEF16, ARHGEF3, ARSG, ASAP1, ATG16L2, ATP6V0E2, ATP9B, AXIN2, BAHCC1, BANP, BARHL2, BCAS4, BCR, BIN2, BMP1, C11orf68, C19orf12, C1orf210, C2CD2, CA3, CACNA1B, CACNA1C, CACNG3, CALB1, CALCOCO1, CAMK1D, CAMK2G, CAMKMT, CANT1, CAPRIN1, CASP8, CASZ1, CCDC180, CCDC187, CCDC88C, CCM2, CCR1, CD6, CD7, CD9, CDC14B, CDC42EP4, CDCA7L, CDH17, CDK6, CDKN2A, CDRT15, CDSN, CELF1, CELF3, CEP19, CERS2, CHAC1, CHCHD6, CHCHD7, CHMP4B, CHRAC1, CHST15, CHSY1, CLCN4, CLDN15, CLEC2L, CLVS1, CMA1, CMTM7, CNPY1, CNTNAP3, CNTNAP3B, COBL, COL14A1, COL6A2, CORO1A, COX4I1, CPQ, CRLF2, CSNK2A1, CUEDC1, CUL1, CUX1, CXXC5, CYREN, CYRIB, CYTIP, DACT2, DCAF10, DCSTAMP, DCTD, DEFB108B, DEGS2, DENND3, DFFB, DHRS4L2, DHTKD1, DIAPH1, DLX5, DMRT3, DNM2, DOK3, DPP10, DPYS, DRAP1, DTNB, DUSP7, DXO, DYNC2H1, EDN1, EFNB2, EHD1, EHMT1, EIF3B, ELN, EN2, ENG, ENTPD2, EPHA4, ERGIC1, ERP27, ESRRB, ESYT2, EVX1, EXD3, EXT1, EZH2, FADS6, FAM110B, FAM78A, FAT1, FBLN1, FBP1, FBXO17, FBXW11, FGD2, FGD3, FGFR1OP2, FLNC, FMO5, FNDC3A, FOXK1, FOXN3, FOXN4, FSTL3, FUOM, GALNT10, GALNT6, GALNTL6, GATA3, GATAD2A, GDF6, GFPT2, GGACT, GIMAP8, GINS4, GJB5, GMEB2, GNA12, GNG7, GOLGA7, GPR183, GRAMD4, GRAP2, GRB2, GRK1, GRK2, GRK6, GRM7, GSE1, GSX2, GTF2B, GZMM, HCLS1, HDAC4, HEG1, HHAT, HIPK2, HNF4G, HOXA1, HOXC12, HOXC13, HOXD10, HS3ST6, HSPG2, IER2, IFFO2, IGF2BP3, IGSF6, IKBKB, IL17REL, IL2RA, IL4R, INSIG1, IQSEC1, IRF5, IRF7, IRF9, ITGB2, JAK3, JAKMIP3, KCNC1, KCNE3, KCNH2, KCNIP3, KCTD1, KCTD5, KIAA0513, KIAA1614, KIAA1755, KIF17, KL, KLF11, KLHL29, KLHL3, KLHL6, KMT2E, KNTC1, KPNA1, KREMEN1, LALBA, LAMB4, LAT2, LETM1, LGALS12, LGALS3, LHX4, LIMK1, LITAF, LMTK1, LMTK2, LMX1B, LOC400499, LPCAT1, LRFN5, LRP1, LRPAP1, LRRC32, LRRC34, LRRFIP2, LSM4, LTBP2, LY6E, LYN, LYST, MAD1L1, MALSU1, MAP1LC3B2, MAPK14, MATN2, MBNL1, MC5R, MCF2L2, MEF2A, MEGF9, MEIS1, METRNL, MFAP4, MGAT1, MGAT4C, MGLL, MGST2, MICAL2, MKRN1, MOB3A, MRGPRD, MRPS15, MS4A15, MTDH, MTSS1, MUC5B, MVB12B, MYF5, MYL10, MYO1G, MYO3B, MYO7A, MYO9B, NAIF1, NALCN, NCK2, NCOA2, NDRG2, NDUFS8, NDUFV2, NFIX, NIPAL2, NLRC3, NLRP3, NOD1, NOM1, NOS3, NRG2, NSD1, NTHL1, NUP214, NUTM2G, NXPE3, OMP, OR1J2, OSBPL5, OSGIN2, OSM, OSR2, OVOL1, PABPC1, PACS2, PAPLN, PARP15, PAX2, PC, PDGFRB, PDILT, PDP1, PDZD2, PDZD4, PEX10, PGBD2, PHACTR1, PHYHD1, PI15, PI16, PIAS4, PIGR, PIM3, PITPNC1, PLA1A, PLCH1, PLCXD1, PLEC, PLEKHA2, PLEKHA6, PLXNA2, PLXND1, PNPLA7, POR, PPFIA1, PPM1H, PPM1L, PPP1R18, PPP2R3B, PPP2R5C, PPP6R2, PRDM14, PRDX1, PREX2, PRKAG2, PRKAR2B, PRKCI, PROSER2, PRR20G, PRRT1B, PRSS3, PRSS33, PRUNE2, PSKH2, PTCHD4, PTDSS1, PTGES, PTGS1, PTK2, PTPN6, PTPRCAP, PTPRS, PWWP3A, QPRT, QTGAL, RAB2A, RAB5IF, RACGAP1, RAD50, RAP1GAP2, RAPGEF1, RBFOX1, RBFOX3, RBM33, RCN3, RD3, RELT, RFX1, RGS12, RGS3, RHBG, RHOD, RHOF, RNF19A, ROBO2, RORC, RPN1, RPS6KA2, RSPH10B2, RUNX3, RUSC2, S100A4, S100A6, SCARB1, SCHIP1, SCN5A, SDCCAG8, SDE2, SEMA4D, SEPTIN6, SEPTIN9, SERPINB5, SEZ6L, SFRP5, SGTA, SH2B2, SH2B3, SH3BP5, SH3PXD2B, SHANK2, SHKBP1, SHOX, SIGLEC15, SIGLEC5, SIPA1, SIPA1L3, SLA, SLC12A7, SLC12A8, SLC25A1, SLC2A6, SLC38A2, SLC39A4, SLC45A4, SLC6A7, SLC9A9, SLC9D1, SLCO2A1, SLCO5A1, SMIM29, SMIM33, SMOC2, SMURF2, SMYD3, SNED1, SNORC, SNX11, SNX29, SORBS2, SP4, SPATC1, SPDEF, SPDYE3, SPECC1, SPRED2, SPRING1, SPSB4, ST18, ST3GAL1, STAG1, STARD10, STAU2, STIM2, STING1, STK10, STK3, STK32C, STMN2, STOX2, STX16, SULF2, SUN1, SV2A, SYNDIG1, SYNE2, SYNGAP1, SYPL1, SYT13, SYT2, TAF2, TATDN2, TBC1D10C, TBC1D20, TBC1D24, TBC1D31, TBC1D9B, TBX18, TCEA2, TCERG1, TCF24, TCF4, TDRP, TEAD1, TESMIN, TFAP2B, TG, THAP12, THOP1, TJP2, TLR3, TMBIM1, TMC6, TMCC3, TMEM178B, TMEM18, TMEM270, TNFRSF1A, TNFSF8, TNRC18, TNS3, TPCN2, TPRN, TPST2, TRAF2, TRAPPC9, TRERF1, TSC2, TSNARE1, TSPOAP1, TTYH3, TUB, TUBGCP5, TXNRD2, UBE2V2, UBE2W, UBXN2B, UNC13D, USP40, USP42, USP9X, VAV2, VDR, VEGFB, VPS53, WIPF3, XPO7, XXYLT1, ZBP1, ZBTB38, ZC3H3, ZC3HC1, ZCCHC14, ZCCHC7, ZCCHC8, ZDHHC19, ZFAT, ZFHX3, ZFHX4, ZFPM1, ZFR2, ZGLP1, ZMAT4, ZNF605, ZNF611, ZNF618, ZNF668, ZNF704, ZNF706, ZNF782, ZNHIT2, ZYX
Column: mmc2.xlsx-Supplementary_Table_1-SYMBOL

Paper: PMC11269940
